Gene lists read by software from the paper's tables and supplementary files (Rummagene). Names were converted to human gene symbols, whatever the organism studied; row order is not kept.

Genes (730): AASS ABAT ABCA1 ABLIM1 ACTL6B ACVR1 ACVR2A ADAM22 ADAMTS3 ADAMTS6 ADCY1 ADCY2 ADGRB3 ADGRL1 ADGRL2 ADGRL3 ADGRV1 AFAP1 AFDN AFF2 AFF3 AHI1 AK4 AKAP6 AKAP9 AKT3 ALCAM AMPH ANK2 ANK3 ANKH ANKRD36C ANKRD6 ANO5 AP3B2 APC2 APCDD1 ARFGEF3 ARHGAP21 ARHGAP5 ASAP1 ASPH ASXL3 ATCAY ATP1A2 ATP2B4 ATP8A1 ATP8A2 ATP9A ATRNL1 ATXN1 AUTS2 BARD1 BASP1 BAZ1A BAZ2B BBX BCAT1 BCL11A BCL11B BCL2 BEND7 BICD1 BICDL1 BMP7 BMPR1B BNIP3 BNIP3L BOC BSN BTBD8 C2orf80 CA12 CACHD1 CACNA1A CACNA1B CACNA1C CACNA1E CACNA2D1 CADM1 CADM2 CADM3 CADPS CAMK2B CAMK4 CAMTA1 CAPN1 CARS1 CASK CCDC112 CCDC14 CCDC171 CCDC191 CCDC88A CCSER1 CCSER2 CD200 CDC42BPA CDCA7L CDH10 CDH2 CDH4 CDK6 CDKL2 CECR2 CELF2 CELF3 CELF4 CELF5 CELSR1 CENPC CEP126 CEP164 CEP78 CHD3 CHD5 CHD7 CHST3 CHSY1 CLASP2 CLIP1 CLVS2 CNR1 CNTLN CNTN1 COL11A1 COL27A1 CPE CPEB3 CPEB4 CPLX1 CPLX2 CRB1 CRB2 CREB5 CRISPLD1 CSMD2 CSMD3 CSRNP3 CTNNA2 CTNND2 CXXC4 DAAM1 DACH1 DAP DARS1 DCDC1 DCLK1 DCLK2 DCX DEK DKK3 DLG1 DLG2 DMD DNAH14 DNAJC6 DNER DNM3 DNMBP DOCK1 DOCK4 DOK6 DPY19L2 DPY19L4 DRAXIN DSCAM DST DTX1 DUT DYNC2H1 EBF3 EDIL3 EDNRB EFNB2 EFR3A ELAVL2 ELAVL3 ELMOD1 EML5 ENAH EPB41 EPB41L1 EPHA3 EPHA5 EPHA7 EPS8 ERBB4 ERC2 ERICH1 EZH2 FAM13A FAM13C FAM162A FAM171B FAT1 FAXC FGD4 FGFR1 FKBP10 FNBP1L FNDC3B FOXG1 FOXK1 FOXO3 FOXP2 FRMD4B FRRS1L FSTL1 FSTL5 FUT8 FUT9 FZD3 GABBR2 GABRA2 GABRA3 GABRB3 GABRG3 GAD1 GAD2 GALNT13 GFRA1 GJC1 GKAP1 GLCE GLI2 GLI3 GLIS3 GNAI1 GNB4 GNB5 GNPTAB GOLIM4 GOLT1B GPBP1L1 GPC4 GPM6B GPRIN3 GREB1L GRIA1 GRIA2 GRIA4 GRID2 GRIK2 GRIN2B GRIP1 GRK3 GRM1 GSE1 GSTA4 GUCY1A2 GULP1 HACD1 HECTD4 HEG1 HERC1 HERC2 HIF3A HIP1R HIVEP3 HK2 HLTF HMGA2 HOMER1 HS3ST5 ICA1L IFI44L IGDCC3 IGF1R IGF2BP3 IGFBP2 ILDR2 INA INPP5F IQGAP2 IQSEC1 JPH4 KALRN KANSL1L KCNH8 KCNJ6 KCNK10 KCNMA1 KCNT2 KCTD16 KIAA1549 KIAA1958 KIF21B KIF3A KIF3C KIF5A KIF5C KIFAP3 KLF7 KLHDC8A KLHL29 KLHL7 KMT2C KMT2E KSR2 LARS1 LDLRAD3 LEF1 LEMD1 LGR4 LHFPL4 LHX2 LIMCH1 LIN7A LINGO1 LIPG LMO3 LONRF2 LPGAT1 LRCH2 LRFN5 LRIG1 LRIG3 LRP2 LRP4 LRRC1 LRRC40 LRRC4C LRRC7 LRRC8B LRRN1 LRRN3 LRRTM3 LRRTM4 LSAMP LYST MACO1 MACROD2 MAGI1 MAML2 MAN2A1 MAP1LC3B2 MAP2 MAP2K6 MAP3K13 MAP4K4 MAPK8 MAPT MASP1 MAST1 MAST2 MBNL1 MBNL2 MCUB MDM4 MEGF10 MEGF9 MEIS1 MEIS3 MGAT4A MGAT4C MGAT5 MICAL3 MID1 MLLT10 MMP24 MN1 MPDZ MPPED2 MRC2 MSI1 MTMR7 MTSS1 MTUS1 MXI1 MYCBP2 MYO10 MYO1E MYO5A MYO6 MYSM1 MYT1 MYT1L NAA16 NAA25 NAALAD2 NAB1 NADK2 NAV1 NAV2 NAV3 NBEA NBN NCAM1 NCAM2 NCAN NCKAP5 NDST3 NEBL NECTIN3 NEDD1 NEGR1 NEK7 NELL2 NEO1 NEXMIF NFASC NFIA NFIB NHLRC2 NHS NHSL1 NLGN1 NMNAT2 NOL4 NOTCH1 NOTCH2 NOTCH3 NOVA1 NOVA2 NPAS3 NR2F1 NRG3 NRN1 NRP2 NRXN1 NRXN2 NSD3 NSG2 NTM NTNG1 NTRK2 NTRK3 OGFRL1 OLFM2 OPHN1 OSBPL1A P4HA1 PAK3 PAK5 PALLD PALS1 PAM PANK3 PARD3 PARD3B PARP4 PARP8 PAWR PAX3 PCDH10 PCDH18 PCDH7 PCDH9 PCLO PCSK2 PDE3A PDE4DIP PDGFD PDK1 PDLIM5 PDS5A PELI2 PGM2L1 PHACTR1 PHACTR3 PHF14 PHF20L1 PHF21B PHIP PIAS2 PIKFYVE PKIA PKN2 PLAG1 PLAGL1 PLCH1 PLCL1 PLEKHA1 PLEKHA5 PLEKHA6 PLEKHG1 PLPPR1 PLPPR4 PLPPR5 PLXNA4 PODXL2 PON2 PPFIA2 PPFIBP1 PPP1R13B PPP1R16B PPP1R9A PPP2R2B PRDM16 PRELID2 PREX1 PREX2 PRKAA2 PRKACB PRKAR2B PRKCA PRPF3 PRTG PSAT1 PSD2 PTAR1 PTN PTPN13 PTPRG PTPRM PTPRN2 PTPRO PTPRR PTPRZ1 PUS7L RAB11FIP4 RAB3C RAB3GAP2 RAB9B RAI14 RALGPS1 RALGPS2 RAPGEF5 RASGEF1B RBFOX2 RBM39 RBMS1 RBPJ REEP1 RELN RERE REST RFC1 RFTN2 RFX3 RFX4 RGMA RGS17 RGS20 RGS7 RIMS1 RIMS2 RLF RNF130 RNF207 RNF213 RNF24 ROBO1 ROBO2 RREB1 RTN1 RUNDC3B RUNX1T1 SACS SALL1 SALL4 SASH1 SATB1 SCAMP1 SCAPER SCD5 SCG3 SCN1A SCN2A SCN3A SCN3B SCN9A SDK2 SEMA5A SEMA5B SEMA6A SEMA6D SESN3 SETBP1 SETD5 SEZ6L SEZ6L2 SGIP1 SH3BGRL2 SH3BP5 SHANK2 SHC3 SHTN1 SIPA1L1 SIPA1L2 SKIC3 SLC16A7 SLC1A2 SLC1A3 SLC23A2 SLC25A12 SLC25A36 SLC2A1 SLC35F1 SLC38A1 SLC4A10 SLC7A14 SLC8A1 SLC8A2 SLC9A7 SLCO3A1 SLF2 SLIT1 SNAP25 SNX13 SNX7 SOBP SORBS1 SORBS2 SORCS1 SOX13 SOX5 SPART SPATA6 SPATS2L SPOCK1 SPRED1 SRCIN1 SRGAP1 SRGAP2C SRRM3 SRRM4 SS18 SSBP2 ST7 ST8SIA2 ST8SIA4 STK24 STK3 STK33 STK39 STMN2 STMN4 STOX2 STRBP STXBP1 STXBP3 STXBP5L SUZ12 SVOP SYNE1 SYP SYT1 SYT14 TACC1 TACC2 TARBP1 TBL1XR1 TCF20 TCF4 TCF7L1 TCF7L2 TEAD1 TEAD3 TENM2 TENM4 TET1 TFAP2B TGFBR1 THSD4 THSD7A TJP1 TLE1 TLE4 TM7SF3 TMED8 TMEFF2 TMEM108 TMEM123 TMEM178B TMEM196 TMEM50B TMOD2 TMTC2 TNIK TNPO1 TNRC6C TOX3 TRDMT1 TRIM2 TRIM36 TRPS1 TSHZ2 TSPAN13 TSPAN18 TSPAN5 TTC3 TUSC3 UACA UBE2D1 UCHL1 UNC13A UNC79 UNC80 UNCX UPF2 USP28 USP53 USP9Y UTRN VCAN VEPH1 VEZF1 VEZT VGF WASF2 WDR17 WDR35 WDR43 WNT3 WWC2 WWTR1 XKR4 XPOT XPR1 YAP1 ZBTB20 ZBTB38 ZBTB41 ZC2HC1A ZEB1 ZFHX3 ZFHX4 ZHX3 ZMAT1 ZMYND8 ZNF254 ZNF280D ZNF462 ZNF521 ZNF536 ZNF827 ZNRF1 ZNRF3
Column: NIHMS2217830-supplement-Supplemental_File.xlsx-KMT2D-LOF_RankedVelocityGenes-Astrocytic_PC; NIHMS2217830-supplement-Supplemental_File.xlsx-KMT2D-LOF_RankedVelocityGenes-Cycling_NP; NIHMS2217830-supplement-Supplemental_File.xlsx-KMT2D-LOF_RankedVelocityGenes-EN; NIHMS2217830-supplement-Supplemental_File.xlsx-KMT2D-LOF_RankedVelocityGenes-Gliogenic_PC; NIHMS2217830-supplement-Supplemental_File.xlsx-KMT2D-LOF_RankedVelocityGenes-Gliogenic_PC_Early; and 8 more

Genes (966): METTL25B PIP5KL1 PIR PISD PITHD1 PITPNA PITPNC1 PITPNM2 PITPNM3 PITRM1 PJA1 PJVK PKD1 PKD2 PKD2L2 PKDCC PKIA PKIB PKIG PKMYT1 PKN1 PKN2 PKN3 PKNOX1 PKNOX2 PKP2 PKP4 PLA2G15 PLA2G4A PLA2G4C PLA2G6 PLAA PLAG1 PLAGL1 PLAGL2 PLAT PLBD2 PLCB1 PLCB4 PLCD1 PLCD3 PLCE1 PLCG1 PLCH1 PLCL1 PLCL2 PLCXD1 PLCXD2 PLCXD3 PLD1 PLD3 PLD5 PLEC PLEKHA1 PLEKHA2 PLEKHA3 PLEKHA4 PLEKHA5 PLEKHA6 PLEKHA7 PLEKHA8 PLEKHB2 PLEKHF2 PLEKHG1 PLEKHG2 PLEKHG3 PLEKHG4B PLEKHG5 PLEKHH1 PLEKHH2 PLEKHH3 PLEKHJ1 PLEKHM1 PLEKHM2 PLEKHM3 PLEKHO1 PLGRKT PLIN3 PLIN5 PLK2 PLK3 PLK4 PLOD1 PLP1 PLP2 PLPBP PLPP1 PLPP3 PLPP4 PLPP5 PLPPR1 PLPPR2 PLPPR3 PLPPR4 PLPPR5 PLRG1 PLS1 PLS3 PLSCR1 PLSCR4 PLTP PLXDC1 PLXDC2 PLXNA2 PLXNA3 PLXNA4 PLXNB2 PLXNC1 PLXND1 PM20D2 PMAIP1 PMEPA1 PMFBP1 PML PMM1 PMM2 PMP2 PMP22 PMPCA PMPCB PMS1 PMS2 PNISR PNKD PNKP PNMA8A PNN PNO1 PNP PNPLA4 PNPLA6 PNPLA7 PNPLA8 PNPT1 PNRC1 PNRC2 POC1A POC1B POC5 PODN PODXL PODXL2 POFUT1 POFUT2 POGK POGLUT1 POGZ POLA1 POLA2 POLB POLD1 POLD2 POLDIP2 POLDIP3 POLE POLE2 POLE3 POLE4 POLG POLG2 POLI POLK POLL POLM POLN POLQ POLR1A POLR1B POLR1C POLR1D POLR1E POLR2A POLR2C POLR2F POLR2G POLR2J POLR2K POLR2M POLR3A POLR3B POLR3C POLR3D POLR3E POLR3F POLR3G POLR3H POLR3K POLRMT POM121 POMGNT1 POMGNT2 POMK POMP POMT1 POMT2 POMZP3 PON2 POP1 POP4 POP5 POR PORCN POT1 POTEF POU2F1 POU5F1 POU6F1 POU6F2 PPA1 PPA2 PPARA PPARD PPARGC1A PPARGC1B PPCDC PPCS PPDPF PPFIA1 PPFIA2 PPFIA3 PPFIA4 PPFIBP1 PPFIBP2 PPHLN1 PPIB PPIC PPID PPIE PPIH PPIL1 PPIL2 PPIL3 PPIL4 PPIL6 PPIP5K2 PPL PPM1A PPM1B PPM1D PPM1E PPM1F PPM1G PPM1H PPM1K PPM1L PPM1N PPOX PPP1CB PPP1R11 PPP1R12A PPP1R12B PPP1R12C PPP1R13B PPP1R13L PPP1R14B PPP1R14C PPP1R15A PPP1R16B PPP1R1A PPP1R2 PPP1R21 PPP1R26 PPP1R35 PPP1R3B PPP1R3C PPP1R42 PPP1R7 PPP1R8 PPP1R9A PPP1R9B PPP2CA PPP2CB PPP2R1B PPP2R2B PPP2R2C PPP2R2D PPP2R3A PPP2R3B PPP2R3C PPP2R5A PPP2R5C PPP2R5D PPP2R5E PPP3CA PPP3CB PPP3CC PPP4C PPP4R1 PPP4R2 PPP4R3A PPP4R3B PPP4R4 PPP5C PPP6C PPP6R1 PPP6R2 PPP6R3 PPRC1 PPT1 PPTC7 PPWD1 PQBP1 PRADC1 PRAG1 PRCC PRCP PRDM1 PRDM10 PRDM11 PRDM12 PRDM13 PRDM15 PRDM16 PRDM2 PRDM4 PRDM5 PRDM6 PRDX1 PRDX2 PRDX3 PRDX4 PRDX5 PRELID2 PRELID3A PRELID3B PREP PREX1 PREX2 PRICKLE2 PRIM2 PRIMA1 PRIMPOL PRKAA1 PRKAA2 PRKAB1 PRKAB2 PRKACA PRKACB PRKAG1 PRKAG2 PRKAR1A PRKAR1B PRKAR2A PRKCA PRKCB PRKCD PRKCE PRKCG PRKCI PRKCQ PRKCSH PRKCZ PRKD1 PRKD2 PRKDC PRKG2 PRKN PRKRA PRKRIP1 PRKX PRMT1 PRMT2 PRMT3 PRMT5 PRMT7 PRMT8 PRMT9 PROCA1 PROM1 PROS1 PROSER1 PROSER2 PROSER3 PRP4K PRPF18 PRPF19 PRPF3 PRPF39 PRPF4 PRPF40B PRPF6 PRPF8 PRPS1 PRPS2 PRPSAP1 PRR11 PRR12 PRR14 PRR14L PRR16 PRR3 PRR36 PRR5L PRR7 PRRC1 PRRC2B PRRG1 PRRG3 PRRT2 PRRT3 PRRT4 PRSS12 PRSS23 PRSS35 PRTFDC1 PRTG PRUNE1 PRUNE2 PSAP PSAT1 PSD PSD2 PSD3 PSEN1 PSIP1 PSKH1 PSMA1 PSMA3 PSMB1 PSMB2 PSMB4 PSMB5 PSMB7 PSMC1 PSMC2 PSMC3 PSMC3IP PSMC4 PSMC5 PSMD1 PSMD10 PSMD14 PSMD2 PSMD3 PSMD4 PSMD5 PSMD6 PSMD7 PSME1 PSME3 PSME4 PSMF1 PSMG1 PSMG2 PSMG3 PSMG4 PSPC1 PSPH PSRC1 PSTK PSTPIP2 PTAR1 PTBP1 PTBP2 PTBP3 PTCD2 PTCD3 PTCH1 PTCH2 PTCHD4 PTDSS1 PTDSS2 PTEN PTER PTGER3 PTGES2 PTGFR PTGFRN PTGR1 PTH1R PTK2 PTK2B PTK6 PTK7 PTN PTOV1 PTP4A2 PTP4A3 PTPA PTPDC1 PTPN1 PTPN11 PTPN12 PTPN13 PTPN14 PTPN18 PTPN2 PTPN21 PTPN23 PTPN3 PTPN4 PTPN5 PTPN9 PTPRA PTPRB PTPRE PTPRF PTPRG PTPRJ PTPRK PTPRM PTPRN PTPRN2 PTPRO PTPRR PTPRT PTPRU PTPRZ1 PTRH2 PTS PTTG1IP PUDP PUF60 PUM1 PUM2 PUM3 PURA PURG PUS1 PUS10 PUS3 PUS7 PUS7L PVR PWP1 PWWP2A PXK PXMP2 PXMP4 PXN PXYLP1 PYCR1 PYGB PYGL PYGO1 PYGO2 PYM1 PYROXD1 PYROXD2 QDPR QPCTL QPRT QRICH1 QRSL1 QSER1 QSOX1 QSOX2 QTRT2 R3HCC1 R3HCC1L R3HDM1 R3HDM2 R3HDM4 RAB10 RAB11B RAB11FIP1 RAB11FIP2 RAB11FIP3 RAB11FIP4 RAB12 RAB13 RAB15 RAB1A RAB1B RAB20 RAB22A RAB23 RAB26 RAB27A RAB27B RAB28 RAB29 RAB2A RAB2B RAB30 RAB31 RAB32 RAB33A RAB33B RAB34 RAB35 RAB36 RAB38 RAB39A RAB39B RAB3A RAB3C RAB3D RAB3GAP1 RAB3GAP2 RAB3IP RAB40A RAB40B RAB40C RAB4A RAB5B RAB6A RAB6B RAB7A RAB8A RAB9A RAB9B RABAC1 RABEP1 RABEP2 RABEPK RABGAP1 RABGAP1L RABGEF1 RABGGTB RABL2A RABL2B RABL3 RABL6 RAC1 RAC3 RACGAP1 RAD17 RAD18 RAD23A RAD23B RAD51AP2 RAD51B RAD51C RAD52 RAD54B RAD54L RAD9A RADIL RAE1 RAF1 RAI1 RAI14 RAI2 RALA RALB RALGAPA1 RALGAPA2 RALGAPB RALGDS RALGPS1 RALGPS2 RALY RALYL RAMP1 ROR1 ROR2 RORA RORB RP2 RP9 RPA2 RPA3 RPAIN RPAP1 RPAP2 RPAP3 RPE RPE65 RPF1 RPF2 RPGR RPGRIP1L RPH3A RPIA RPL14 RPL15 RPL17 RPL22 RPL27 RPL29 RPL32 RPL35 RPL39 RPL39L RPL4 RPL7L1 RPLP0 RPN1 RPN2 RPP14 RPP30 RPP38 RPRD1A RPRD1B RPRD2 RPS16 RPS17 RPS18 RPS19BP1 RPS2 RPS21 RPS28 RPS4Y1 RPS6KA1 RPS6KA2 RPS6KA3 RPS6KA4 RPS6KA5 RPS6KA6 RPS6KB1 RPS6KB2 RPS6KC1 RPS6KL1 RPTOR RPUSD2 RPUSD3 RPUSD4 RRAGB RRAGD RRAS RRAS2 RREB1 RRH RRM1 RRM2B RRN3 RRP1 RRP12 RRP15 RRP1B RRP36 RRP7A RRP8 RSAD1 RSBN1L RSF1 RSL24D1 RSPH1 RSPH3 RSPH4A RSPH9 RSPO2 RSPO3 RSPRY1 RSRC1 RSRC2 RSRP1 RSU1 RTCA RTCB RTF1 RTF2 RTKN RTL5 RTL8A RTL8C RTL9 RTN1 RTN2 RTN3 RTN4 RTN4IP1 RTN4R RTN4RL1 RTN4RL2 RTTN RUBCN RUFY1 RUFY2 RUFY3 RUNDC3A RUNDC3B RUNX1T1 RUNX2 RUSC1 RUSC2 RUVBL1 RWDD1 RWDD2A RWDD2B RWDD4 RXRA RXRB RXYLT1 RYBP RYK RYR2 RYR3 S100A10 S100B S100PBP S1PR1 SAAL1 SAC3D1 SACM1L SACS SAE1 SAFB2 SALL2 SALL3 SALL4 SAMD1 SAMD12 SAMD14 SAMD3 SAMD4A SAMD4B SAMD5 SAMD8 SAMHD1 SAMM50 SAP130 SAP30BP SAP30L SARAF SARM1 SARNP SART1 SART3 SASH1 SASS6 SATB1 SATB2 SATL1 SAV1 SAXO2 SAYSD1 SBDS SBF1 SBF2 SBK1 SBNO1 SBNO2 SBSPON SC5D SCAF1 SCAF11 SCAF4 SCAF8 SCAI SCAMP1 SCAMP2 SCAMP3 SCAMP4 SCAND1 SCAP SCAPER SCARA3 SCARB1 SCARB2 SCARF2 SCD SCD5 SCFD1 SCFD2 SCG3 SCG5 SCHIP1 SCLT1 SCMH1 SCML1 SCML2 SCML4 SCN11A SCN2A SCN3A SCN3B SCN4B SCN7A SCN8A SCN9A SCNM1 SCO1 SCOC SCP2 SCPEP1 SCRIB SCRN1 SCRN2 SCRN3 SCUBE1 SCUBE2 SCUBE3 SCYL1 SCYL2 SCYL3 SDAD1 SDC1 SDC2 SDCBP SDCBP2 SDE2 SDF2 SDF4 SDHA SDHAF3 SDHAF4 SDHB SDHC SDK1 SDK2 SDR39U1 SEC11A SEC11C SEC13 SEC14L1 SEC16A SEC22A SEC22B SEC22C SEC23A SEC23IP SEC24A SEC24B SEC24C SEC31B SEC61A2 SEC61B SEC61G SEC62 SEC63 SECISBP2 SECISBP2L SEH1L SEL1L SEL1L3 SELENOF SELENOH SELENOI SELENOK SELENOM SELENOO SELENOP SELENOT SEM1 SEMA3A SEMA3B SEMA3C SEMA3D SEMA3E SEMA3F SEMA4A SEMA4B SEMA4C SEMA4D SEMA4F SEMA5A SEMA5B SEMA6A SEMA6C SEMA6D SENP1 SENP2 SENP5 SENP6 SENP7 SENP8 SEPSECS SERAC1 SERBP1 SERGEF SERINC1 SERINC2 SERINC3 SERINC5 SERP1 SERP2 SERPINB1 SERPINB6 SERPINB9 SERPINE2 SERPINF1 SERPING1 SERPINI1 SERTAD2
Column: NIHMS2217830-supplement-Supplemental_File.xlsx-Model_1_and_2_Genes-WT

Genes (970): METTL25B PITPNA PITPNB PITPNC1 PITPNM2 PITPNM3 PITRM1 PJA1 PJVK PKD1 PKD2 PKDCC PKIA PKIB PKIG PKN2 PKN3 PKNOX1 PKNOX2 PKP2 PKP4 PLA2G15 PLA2G4A PLA2G4C PLA2G6 PLA2R1 PLAA PLAC9 PLAG1 PLAGL1 PLAGL2 PLAT PLAUR PLBD2 PLCB1 PLCB4 PLCD1 PLCD4 PLCE1 PLCG1 PLCH1 PLCL1 PLCL2 PLCXD1 PLCXD2 PLCXD3 PLD1 PLD3 PLD5 PLEC PLEKHA1 PLEKHA2 PLEKHA3 PLEKHA4 PLEKHA5 PLEKHA6 PLEKHA7 PLEKHA8 PLEKHB2 PLEKHD1 PLEKHF2 PLEKHG1 PLEKHG2 PLEKHG3 PLEKHG4B PLEKHG5 PLEKHH1 PLEKHH2 PLEKHH3 PLEKHJ1 PLEKHM1 PLEKHM2 PLEKHM3 PLEKHO1 PLGRKT PLIN2 PLIN3 PLIN5 PLK2 PLK3 PLOD1 PLOD2 PLP2 PLPBP PLPP1 PLPP3 PLPP4 PLPP5 PLPPR1 PLPPR2 PLPPR3 PLPPR4 PLPPR5 PLRG1 PLS1 PLS3 PLSCR1 PLSCR4 PLTP PLXDC1 PLXDC2 PLXNA2 PLXNA3 PLXNA4 PLXNB1 PLXNB2 PLXNC1 PLXND1 PM20D2 PMAIP1 PMEL PMEPA1 PMFBP1 PML PMM1 PMM2 PMP22 PMPCA PMPCB PMS1 PMS2 PNISR PNKD PNKP PNMA2 PNMA8A PNN PNO1 PNOC PNPLA3 PNPLA6 PNPLA7 PNPT1 PNRC2 POC1A POC1B POC5 PODXL PODXL2 POFUT1 POFUT2 POGK POGLUT1 POGZ POLA1 POLA2 POLB POLD1 POLD2 POLD3 POLDIP2 POLDIP3 POLE POLE2 POLE3 POLE4 POLG POLG2 POLH POLI POLK POLL POLM POLN POLQ POLR1A POLR1B POLR1C POLR1D POLR1E POLR2A POLR2E POLR2F POLR2G POLR2H POLR2I POLR2J POLR2K POLR2M POLR3A POLR3B POLR3C POLR3D POLR3E POLR3F POLR3G POLR3H POLR3K POLRMT POM121 POM121C POMGNT1 POMGNT2 POMK POMP POMT1 POMT2 POMZP3 PON2 POP1 POP4 POP5 POR POSTN POT1 POTEF POU2F1 POU6F1 POU6F2 PPA2 PPARA PPARD PPARGC1A PPARGC1B PPAT PPCDC PPCS PPFIA1 PPFIA2 PPFIA3 PPFIA4 PPFIBP1 PPFIBP2 PPHLN1 PPIA PPIB PPIC PPID PPIE PPIG PPIH PPIL1 PPIL2 PPIL3 PPIL4 PPIL6 PPIP5K2 PPM1A PPM1B PPM1D PPM1E PPM1F PPM1G PPM1H PPM1K PPM1L PPM1N PPME1 PPOX PPP1CA PPP1CB PPP1CC PPP1R11 PPP1R12A PPP1R12B PPP1R12C PPP1R13B PPP1R13L PPP1R14B PPP1R14C PPP1R16B PPP1R18 PPP1R1A PPP1R1C PPP1R21 PPP1R26 PPP1R35 PPP1R3B PPP1R3C PPP1R42 PPP1R7 PPP1R8 PPP1R9A PPP2CA PPP2CB PPP2R1A PPP2R1B PPP2R2B PPP2R2C PPP2R2D PPP2R3A PPP2R3B PPP2R3C PPP2R5A PPP2R5C PPP2R5D PPP2R5E PPP3CA PPP3CB PPP3CC PPP4C PPP4R1 PPP4R3A PPP4R3B PPP4R4 PPP5C PPP6C PPP6R1 PPP6R2 PPP6R3 PPRC1 PPT1 PPTC7 PPWD1 PQBP1 PRADC1 PRAG1 PRCC PRCP PRDM10 PRDM11 PRDM13 PRDM15 PRDM16 PRDM2 PRDM4 PRDM5 PRDM6 PRDM8 PRDX1 PRDX2 PRDX3 PRDX4 PRDX5 PRELID1 PRELID2 PRELID3A PRELID3B PREP PREX1 PREX2 PRICKLE2 PRIM1 PRIM2 PRIMA1 PRIMPOL PRKAA1 PRKAA2 PRKAB1 PRKAB2 PRKACA PRKACB PRKAG1 PRKAG2 PRKAR1A PRKAR2A PRKAR2B PRKCA PRKCE PRKCG PRKCI PRKCQ PRKCSH PRKD1 PRKD2 PRKDC PRKG1 PRKG2 PRKN PRKRA PRKRIP1 PRKX PRMT1 PRMT2 PRMT3 PRMT5 PRMT7 PRMT8 PRMT9 PRNP PROCA1 PROM1 PROS1 PROSER1 PROSER2 PROSER3 PRP4K PRPF18 PRPF19 PRPF3 PRPF31 PRPF39 PRPF4 PRPF40A PRPF40B PRPF6 PRPF8 PRPS1 PRPS2 PRPSAP1 PRPSAP2 PRR11 PRR12 PRR14 PRR14L PRR16 PRR3 PRR36 PRR5L PRR7 PRRC1 PRRC2B PRRC2C PRRG1 PRRT2 PRSS12 PRSS23 PRSS35 PRTFDC1 PRTG PRUNE1 PRUNE2 PSAP PSD PSD2 PSD3 PSEN1 PSENEN PSKH1 PSMA1 PSMA3 PSMA7 PSMB1 PSMB2 PSMB5 PSMB7 PSMC1 PSMC2 PSMC3 PSMC3IP PSMC4 PSMC5 PSMD1 PSMD10 PSMD11 PSMD14 PSMD2 PSMD3 PSMD4 PSMD5 PSMD6 PSMD7 PSMD8 PSME1 PSME3 PSME4 PSMF1 PSMG1 PSMG2 PSMG4 PSPC1 PSPH PSTK PSTPIP2 PTAR1 PTBP1 PTBP2 PTBP3 PTCD2 PTCD3 PTCH1 PTCH2 PTCHD1 PTCHD4 PTDSS1 PTDSS2 PTEN PTER PTGER3 PTGES2 PTGFR PTGFRN PTGIS PTGR1 PTH1R PTHLH PTK2 PTK2B PTK6 PTK7 PTN PTOV1 PTP4A2 PTP4A3 PTPA PTPDC1 PTPN1 PTPN11 PTPN12 PTPN13 PTPN14 PTPN18 PTPN2 PTPN21 PTPN23 PTPN3 PTPN4 PTPN5 PTPN9 PTPRA PTPRB PTPRE PTPRF PTPRG PTPRJ PTPRK PTPRM PTPRN PTPRN2 PTPRO PTPRR PTPRT PTPRU PTPRZ1 PTRH2 PTRHD1 PTS PTTG1 PTTG1IP PTX3 PUDP PUF60 PUM1 PUM2 PUM3 PURA PURG PUS1 PUS10 PUS3 PUS7 PUS7L PVR PWP1 PWWP2A PWWP2B PXDNL PXK PXMP2 PXMP4 PXN PXYLP1 PYCR1 PYGB PYGL PYGO1 PYGO2 PYM1 PYROXD1 PYROXD2 QDPR QPCT QPCTL QPRT QRICH1 QRSL1 QSER1 QSOX1 QSOX2 QTRT1 QTRT2 R3HCC1 R3HCC1L R3HDM1 R3HDM2 R3HDM4 RAB10 RAB11B RAB11FIP1 RAB11FIP2 RAB11FIP3 RAB11FIP4 RAB12 RAB15 RAB18 RAB1A RAB1B RAB20 RAB22A RAB23 RAB27A RAB27B RAB28 RAB2A RAB2B RAB30 RAB31 RAB32 RAB33A RAB33B RAB34 RAB35 RAB36 RAB38 RAB39A RAB3A RAB3C RAB3D RAB3GAP1 RAB3GAP2 RAB3IP RAB40A RAB40B RAB40C RAB4A RAB5B RAB6A RAB6B RAB7A RAB8A RAB8B RAB9A RAB9B RABAC1 RABEP1 RABEP2 RABEPK RABGAP1 RABGAP1L RABGEF1 RABGGTB RABIF RABL2A RABL2B RABL3 RABL6 RAC1 RACGAP1 RAD1 RAD17 RAD18 RAD21 RAD23B RAD51B RAD51C RAD52 RAD54B RAD54L RAD9A RADIL RAE1 RAF1 RAI1 RAI14 RAI2 RALA RALB RALBP1 RALGAPA1 RALGAPA2 RALGAPB RALGDS RALGPS1 ROMO1 ROPN1L ROR1 ROR2 RORA RORB RP2 RP9 RPA1 RPA2 RPA3 RPAIN RPAP1 RPAP2 RPAP3 RPE RPE65 RPF2 RPGR RPGRIP1L RPH3A RPH3AL RPIA RPL10 RPL13 RPL15 RPL19 RPL21 RPL22 RPL22L1 RPL26 RPL26L1 RPL27 RPL3 RPL32 RPL35 RPL36A RPL36AL RPL39 RPL39L RPL4 RPL41 RPL7L1 RPL8 RPN1 RPN2 RPP14 RPP30 RPP38 RPP40 RPRD1A RPRD1B RPRD2 RPS10 RPS16 RPS23 RPS28 RPS3 RPS4Y1 RPS6KA2 RPS6KA3 RPS6KA4 RPS6KA5 RPS6KA6 RPS6KB1 RPS6KC1 RPS6KL1 RPSA RPTOR RPUSD2 RPUSD3 RPUSD4 RRAGB RRAGD RRAS2 RRBP1 RREB1 RRH RRM2B RRN3 RRP1 RRP12 RRP15 RRP1B RRP36 RRP7A RRP8 RRP9 RSAD1 RSBN1L RSF1 RSL1D1 RSL24D1 RSPH1 RSPH3 RSPH4A RSPH9 RSPO2 RSPO3 RSPRY1 RSRC1 RSRC2 RSRP1 RSU1 RTCA RTCB RTF2 RTKN RTL5 RTL8A RTL8C RTL9 RTN1 RTN2 RTN3 RTN4 RTN4IP1 RTN4RL1 RTN4RL2 RTTN RUBCN RUFY1 RUFY2 RUFY3 RUNDC1 RUNDC3B RUNX1T1 RUNX2 RUSC1 RUSC2 RUVBL1 RUVBL2 RWDD1 RWDD2A RWDD2B RWDD4 RXFP1 RXRA RXRB RXYLT1 RYBP RYK RYR1 RYR2 RYR3 S100A13 S100B S100PBP S1PR1 SAAL1 SACM1L SACS SAFB SAFB2 SALL1 SALL2 SALL3 SALL4 SAMD1 SAMD12 SAMD14 SAMD3 SAMD4A SAMD4B SAMD5 SAMD8 SAMHD1 SAMM50 SAP130 SAP18 SAP30BP SAP30L SAR1A SAR1B SARAF SARM1 SARNP SART1 SASH1 SASS6 SAT1 SATB1 SATB2 SATL1 SAV1 SAXO2 SAYSD1 SBDS SBF1 SBF2 SBK1 SBNO1 SC5D SCAF1 SCAF11 SCAF4 SCAF8 SCAI SCAMP1 SCAMP2 SCAMP3 SCAMP4 SCAMP5 SCAND1 SCAP SCAPER SCARA3 SCARB1 SCARB2 SCARF2 SCCPDH SCD SCD5 SCFD1 SCFD2 SCG2 SCML2 SCML4 SCN11A SCN1A SCN2A SCN3A SCN3B SCN5A SCN7A SCN8A SCN9A SCNM1 SCO1 SCOC SCP2 SCPEP1 SCRIB SCRN1 SCRN2 SCRN3 SCRT1 SCUBE1 SCUBE2 SCUBE3 SCYL1 SCYL2 SCYL3 SDAD1 SDC1 SDC2 SDE2 SDF2 SDF4 SDHA SDHAF3 SDHAF4 SDHB SDHC SDK1 SDK2 SDR39U1 SEC11A SEC11C SEC13 SEC14L1 SEC16A SEC22A SEC22B SEC22C SEC23A SEC23B SEC23IP SEC24A SEC24B SEC24C SEC24D SEC31B SEC61A2 SEC61B SEC62 SEC63 SECISBP2 SECISBP2L SEH1L SEL1L SEL1L3 SELENOF SELENOH SELENOI SELENOK SELENOM SELENON SELENOO SELENOP SELENOS SELENOT SELENOV SELENOW SEM1 SEMA3A SEMA3B SEMA3C SEMA3D SEMA3F SEMA4A SEMA4B SEMA4C SEMA4D SEMA4F SEMA5B SEMA6A SEMA6B SEMA6C SEMA6D SENP1 SENP2 SENP5 SENP6 SENP7 SENP8 SERAC1
Column: NIHMS2217830-supplement-Supplemental_File.xlsx-Model_1_and_2_Genes-KMT2D-KO

Paper: PMC13727293
